Gene lists read by software from the paper's tables and supplementary files (Rummagene). Names were converted to human gene symbols, whatever the organism studied; row order is not kept.

Genes (502): ACIN1, AGGF1, AGO2, ALYREF, AQR, ARGLU1, ASCL1, ASH2L, BAG2, BCAS1, BCAS2, BCLAF1, BICC1, BMI1, BRD4, BUB3, BUD13, BUD31, C1QBP, C9orf78, CACTIN, CARM1, CASC3, CBX3, CCAR1, CCAR2, CCDC12, CCNQ, CD2BP2, CDC40, CDC5L, CDK10, CDK11A, CDK12, CELF1, CELF2, CELF3, CELF4, CELF5, CELF6, CFAP20, CHAMP1, CHD1, CHERP, CIRBP, CLASRP, CLK1, CLK2, CLK3, CLK4, CLNS1A, CPSF6, CPSF7, CRNKL1, CSN3, CSTF2, CSTF2T, CTCF, CTNNBL1, CWC15, CWC22, CWC25, CWC27, DBR1, DDX1, DDX10, DDX11, DDX17, DDX18, DDX19A, DDX19B, DDX20, DDX21, DDX23, DDX24, DDX27, DDX28, DDX31, DDX39A, DDX39B, DDX3X, DDX3Y, DDX41, DDX42, DDX46, DDX5, DDX50, DDX52, DDX6, DEK, DHX15, DHX16, DHX30, DHX32, DHX33, DHX34, DHX35, DHX36, DHX38, DHX40, DHX57, DHX8, DHX9, DICER1, DIS3, DIS3L, DNAJC6, DNAJC8, DNMT1, EED, EEF1A1, EFTUD2, EHMT2, EIF2S2, EIF3A, EIF4A3, ELAVL1, ELAVL2, ELAVL3, ELAVL4, EP300, ESRP1, ESRP2, ESS2, EWSR1, EXOSC4, EZH2, FAM32A, FAM50A, FAM50B, FMR1, FRA10AC1, FRG1, FUBP1, FUBP3, FUS, GEMIN2, GEMIN5, GPATCH1, GPATCH11, GPATCH3, GPATCH8, GPKOW, GRSF1, HDAC1, HDAC2, HDAC3, HDAC4, HDAC6, HFM1, HMGA1, HNRNPA0, HNRNPA1, HNRNPA2B1, HNRNPA3, HNRNPAB, HNRNPC, HNRNPCL1, HNRNPD, HNRNPDL, HNRNPF, HNRNPH1, HNRNPH2, HNRNPH3, HNRNPK, HNRNPL, HNRNPLL, HNRNPM, HNRNPR, HNRNPU, HNRNPUL1, HNRNPUL2, HSPA1A, HSPA1B, HSPA5, HSPA8, HSPB1, HTATSF1, IGF2BP3, IK, ILF2, ILF3, INTS1, INTS3, INTS4, INTS5, INTS6, INTS6L, INTS7, ISY1, JUP, KAT2A, KAT2B, KAT5, KDM1A, KDM4B, KHDRBS1, KHDRBS2, KHDRBS3, KHSRP, KIN, LENG1, LSM1, LSM10, LSM2, LSM3, LSM4, LSM5, LSM6, LSM7, LSM8, LUC7L, LUC7L2, LUC7L3, MAGOH, MATR3, MBD2, MBNL1, MBNL2, MBNL3, MECP2, MEX3B, MEX3C, MEX3D, MFAP1, MFSD11, MORF4L1, MOV10, MSI1, MSI2, MTREX, MYEF2, NAA38, NAB2, NCBP1, NCBP2, NCBP3, NCOR1, NELFE, NKAP, NONO, NOSIP, NOVA1, NOVA2, NRIP2, NSRP1, NUDT21, NUMA1, NXF1, NXT1, PABPC1, PABPC4, PABPN1, PAXBP1, PCBP1, PCBP2, PCBP3, PCBP4, PDCD7, PHC1, PHC2, PHF5A, PLRG1, PNISR, PNN, PPIE, PPIG, PPIH, PPIL1, PPIL2, PPIL3, PPIL4, PPM1G, PPP1CA, PPP1R8, PPWD1, PQBP1, PRCC, PRMT5, PRP4K, PRPF18, PRPF19, PRPF3, PRPF31, PRPF38A, PRPF38B, PRPF39, PRPF4, PRPF40A, PRPF40B, PRPF6, PRPF8, PSEN1, PSIP1, PTBP1, PTBP2, PTBP3, PUF60, QKI, RACK1, RALY, RALYL, RAVER1, RAVER2, RBBP6, RBFOX1, RBFOX2, RBM10, RBM12, RBM14, RBM14-RBM4, RBM15, RBM15B, RBM17, RBM18, RBM19, RBM20, RBM22, RBM23, RBM24, RBM25, RBM26, RBM27, RBM28, RBM3, RBM33, RBM34, RBM38, RBM39, RBM4, RBM41, RBM42, RBM43, RBM45, RBM47, RBM4B, RBM5, RBM6, RBM7, RBM8A, RBMS1, RBMS2, RBMS3, RBMX, RBMX2, RBMXL1, RBMXL2, RBPMS, RBPMS2, RNF113A, RNF20, RNF213, RNF34, RNF40, RNPC3, RNPS1, RPS6KA5, SAP18, SAP30BP, SART1, SART3, SCAF1, SCAF11, SCAF4, SCAF8, SDE2, SEC31B, SETD1A, SETD2, SF1, SF3A1, SF3A2, SF3A3, SF3B1, SF3B2, SF3B3, SF3B4, SF3B5, SF3B6, SFPQ, SFSWAP, SIRT1, SLU7, SMARCA2, SMARCA4, SMN1, SMNDC1, SMU1, SNIP1, SNRNP200, SNRNP25, SNRNP27, SNRNP35, SNRNP40, SNRNP48, SNRNP70, SNRPA, SNRPA1, SNRPB, SNRPB2, SNRPC, SNRPD1, SNRPD2, SNRPD3, SNRPE, SNRPF, SNRPG, SNRPN, SNU13, SNURF, SNW1, SPEN, SREK1, SRPK1, SRPK2, SRPK3, SRRM1, SRRM2, SRRM3, SRRM4, SRRT, SRSF1, SRSF10, SRSF11, SRSF12, SRSF2, SRSF3, SRSF4, SRSF5, SRSF6, SRSF7, SRSF8, SRSF9, SSB, STEEP1, SUGP1, SUV39H1, SYF2, SYNCRIP, TAF15, TCERG1, TDRD9, TET1, TFIP11, THOC1, THOC2, THOC3, THOC5, THOC6, THOC7, THRAP3, TIA1, TIAL1, TNPO1, TOE1, TOP1MT, TOPORS, TRA2A, TRA2B, TRIM24, TRIR, TTC14, TXNL4A, U2AF1, U2AF1L4, U2AF2, U2SURP, UBL5, UHMK1, UPF1, USP39, VIRMA, WBP11, WBP4, WDR70, WDR77, WDR83, WTAP, XAB2, XRN2, YBX1, YBX3, YJU2, YJU2B, ZBTB35, ZC3H11A, ZC3H13, ZC3H18, ZC3H4, ZC3HAV1, ZCCHC10, ZCCHC8, ZCRB1, ZFR, ZMAT2, ZMAT5, ZMYM3, ZNF207, ZNF326, ZNF346, ZNF830, ZRSR2
Column: media-1.tsv--GENE; media-1.tsv--ENSEMBL

Genes (279): ACIN1, ADAR, AIMP1, AQR, ARAF, ARID4A, AURKB, BAP1, BOLL, BRCA1, BRCA2, BRCC3, BRMS1, CASP8, CBLL1, CDC73, CELF2, CELF6, CHD4, CLK1, CLK2, CLK3, CLK4, CNOT7, COPS5, CYLD, DDX3X, DDX3Y, DDX41, DDX6, DHX34, DHX35, DHX8, EAF1, EGFR, ELAVL1, ELAVL2, ELL, ESRP1, ESRP2, ESS2, ETV1, EXOSC3, FAM32A, FBXO7, FBXO8, FBXW7, FUBP1, GATA2, HAPSTR1, HDAC1, HECTD1, HGS, HNRNPA2B1, HNRNPC, HNRNPF, HNRNPH1, HNRNPH2, HNRNPL, HNRNPR, HUWE1, ICE1, ICE2, IFIT2, INTS11, INTS4, INTS9, JOSD1, JOSD2, KEAP1, KHDRBS3, KRAS, LSM12, LUC7L2, MAX, MBNL2, MBNL3, MED9, MET, METTL14, METTL3, MEX3C, MINDY2, MPND, MSI1, MTA2, MTDH, MTOR, MYC, MYSM1, NANOS3, NCBP1, NCBP3, NCOR1, NCOR2, NFE2L2, NOSIP, NOVA1, NOVA2, NRAS, NRIP1, NXF1, OTUB1, OTUB2, OTUD1, OTUD4, OTUD5, OTUD6B, OTUD7A, OTUD7B, PAN2, PARN, PARP11, PCBP1, PCBP2, PHF5A, PPIL1, PPIL3, PPWD1, PRPF31, PRPF38A, PRPF40B, PRPF8, PSMD14, PTBP1, PTPN23, RALA, RB1, RBBP6, RBBP7, RBFOX1, RBM10, RBM15, RBM23, RBM33, RBM34, RBM39, RBM45, RBM7, RBMS1, RBMS3, RBMX, RBPMS, RIT1, RNF113A, RNF213, RNF40, RNPS1, SAP18, SAP30, SCAF4, SCAF8, SDE2, SENP2, SF3A1, SF3B3, SF3B5, SIN3A, SIN3B, SMARCA4, SNRPA, SNRPB, SNRPE, SON, SOX2, SRRM3, SRRM4, SRRT, SRSF1, SRSF10, SRSF12, SRSF3, SRSF4, SRSF7, SRSF8, SRSF9, STAMBP, STAMBPL1, STAT3, STEEP1, STK11, SUGP1, SYNCRIP, TERT, TNFAIP3, TOB1, TOB2, TOE1, TOP1MT, TOP3A, TOPORS, TP53, TPK1, TRA2B, TRIM24, TRIM28, U2AF1, UBAP1, UBAP2L, UBL3, UBL4A, UBL5, UBR1, UBR5, UBTD1, UBTD2, UCHL1, UCHL3, UCHL5, UCK2, UEVLD, UFD1, USP1, USP10, USP11, USP12, USP13, USP14, USP15, USP16, USP17L2, USP18, USP19, USP2, USP20, USP21, USP22, USP24, USP25, USP26, USP27X, USP28, USP29, USP3, USP30, USP31, USP32, USP33, USP34, USP35, USP36, USP37, USP38, USP39, USP4, USP40, USP42, USP43, USP44, USP45, USP46, USP47, USP48, USP49, USP5, USP50, USP51, USP53, USP54, USP6, USP7, USP8, USP9X, USP9Y, USPL1, VCPIP1, VIRMA, WBP11, WDR70, WTAP, YOD1, YTHDC1, ZBTB24, ZC3H13, ZC3H18, ZC3H4, ZCCHC8, ZNF597, ZRANB1
Column: media-2.tsv--PERT_GENE

Genes (278): ACIN1, ADAR, AIMP1, AQR, ARAF, ARID4A, AURKB, BAP1, BOLL, BRCA1, BRCA2, BRCC3, BRMS1, CASP8, CBLL1, CDC73, CELF2, CELF6, CHD4, CLK1, CLK2, CLK3, CLK4, CNOT7, COPS5, CYLD, DDX3X, DDX3Y, DDX41, DDX6, DHX34, DHX35, DHX8, EAF1, EGFR, ELAVL1, ELAVL2, ELL, ESRP1, ESRP2, ESS2, ETV1, EXOSC3, FAM32A, FBXO7, FBXO8, FBXW7, FUBP1, GATA2, HAPSTR1, HDAC1, HECTD1, HGS, HNRNPA2B1, HNRNPC, HNRNPF, HNRNPH1, HNRNPH2, HNRNPK, HNRNPL, HNRNPR, HUWE1, ICE1, ICE2, IFIT2, INTS11, INTS4, INTS9, JOSD1, JOSD2, KEAP1, KHDRBS3, KRAS, LSM12, LUC7L2, MAX, MBNL2, MBNL3, MED9, MET, METTL14, METTL3, MEX3C, MINDY2, MPND, MSI1, MTA2, MTDH, MTOR, MYC, MYSM1, NANOS3, NCBP1, NCBP3, NCOR1, NCOR2, NFE2L2, NOSIP, NOVA1, NOVA2, NRAS, NRIP1, NXF1, OTUB1, OTUB2, OTUD1, OTUD4, OTUD5, OTUD6B, OTUD7A, OTUD7B, PAN2, PARN, PARP11, PCBP1, PCBP2, PHF5A, PPIL3, PPWD1, PRPF31, PRPF38A, PRPF40B, PRPF8, PSMD14, PTBP1, PTPN23, RALA, RB1, RBBP6, RBBP7, RBFOX1, RBM10, RBM15, RBM23, RBM33, RBM34, RBM39, RBM45, RBM7, RBMS1, RBMS3, RBMX, RBPMS, RIT1, RNF113A, RNF213, RNF40, SAP18, SAP30, SCAF4, SCAF8, SDE2, SENP2, SF3A1, SF3B3, SF3B5, SIN3A, SIN3B, SMARCA4, SNRPA, SNRPB, SNRPE, SON, SOX2, SRRM3, SRRM4, SRRT, SRSF1, SRSF10, SRSF12, SRSF3, SRSF4, SRSF7, SRSF8, SRSF9, STAMBP, STAMBPL1, STAT3, STEEP1, STK11, SUGP1, SYNCRIP, TERT, TNFAIP3, TOB1, TOB2, TOE1, TOP1MT, TOP3A, TOPORS, TP53, TPK1, TRA2B, TRIM24, TRIM28, U2AF1, UBAP1, UBAP2L, UBL3, UBL4A, UBL5, UBR1, UBR5, UBTD1, UBTD2, UCHL1, UCHL3, UCHL5, UCK2, UEVLD, UFD1, USP1, USP10, USP11, USP12, USP13, USP14, USP15, USP16, USP17L2, USP18, USP19, USP2, USP20, USP21, USP22, USP24, USP25, USP26, USP27X, USP28, USP29, USP3, USP30, USP31, USP32, USP33, USP34, USP35, USP36, USP37, USP38, USP39, USP4, USP40, USP42, USP43, USP44, USP45, USP46, USP47, USP48, USP49, USP5, USP50, USP51, USP53, USP54, USP6, USP7, USP8, USP9X, USP9Y, USPL1, VCPIP1, VIRMA, WBP11, WDR70, WTAP, YOD1, YTHDC1, ZBTB24, ZC3H13, ZC3H18, ZC3H4, ZCCHC8, ZNF597, ZRANB1
Column: media-2.tsv--PERT_ENSEMBL

Genes (7): NOVA2, PPIL1, RBBP6, RBM7, RNF40, ZC3H18, ZCCHC8
Column: media-2.tsv--found_sfs_in_run_alias

Genes (13): CELF2, CLK1, CLK2, CLK3, CLK4, NOVA2, PPIL1, RBBP6, RBM7, RNF213, RNF40, ZC3H18, ZCCHC8
Column: media-2.tsv--found_sfs_in_sample_alias

Genes (83): ACIN1, AQR, CELF6, CLK3, DDX3X, DDX3Y, DDX41, DDX6, DHX34, DHX35, DHX8, ELAVL1, ELAVL2, ESRP1, ESRP2, FAM32A, FUBP1, HDAC1, HNRNPC, INTS1, INTS4, LSM1, MBNL2, MBNL3, MEX3C, MSI1, NCBP3, NCOR1, NOSIP, NOVA1, NOVA2, NXF1, PCBP1, PCBP2, PHF5A, PPIL1, PPIL3, PPWD1, PRPF8, PTBP1, RBFOX1, RBM10, RBM15, RBM23, RBMS1, RBMS3, RBMX, RBPMS, RNF113A, RNF213, RNF40, RNPS1, SAP18, SCAF4, SCAF8, SDE2, SF3A1, SF3B3, SF3B5, SMARCA4, SNRPA, SNRPB, SNRPE, SRRM3, SRRM4, SRSF3, SRSF7, SRSF9, SUGP1, SYNCRIP, TOE1, TOP1MT, TOPORS, TRIM24, U2AF1, UBL5, USP39, VIRMA, WBP11, WDR70, WTAP, ZC3H18, ZC3H4
Column: media-2.tsv--found_sfs_in_sample_title

Genes (87): ACIN1, AQR, CELF6, CLK1, CLK2, CLK3, CLK4, DDX3X, DDX3Y, DDX41, DDX6, DHX34, DHX35, DHX8, ELAVL1, ELAVL2, ESRP1, ESRP2, FAM32A, FUBP1, HDAC1, HNRNPC, INTS1, INTS4, LSM1, MBNL2, MBNL3, MEX3C, MSI1, NCBP3, NCOR1, NOSIP, NOVA1, NOVA2, NXF1, PCBP1, PCBP2, PHF5A, PPIL1, PPIL3, PPWD1, PRPF8, PTBP1, RBFOX1, RBM10, RBM15, RBM23, RBM7, RBMS1, RBMS3, RBMX, RBPMS, RNF113A, RNF213, RNF40, RNPS1, SAP18, SCAF4, SCAF8, SDE2, SF3A1, SF3B3, SF3B5, SMARCA4, SNRPA, SNRPB, SNRPE, SRRM3, SRRM4, SRSF3, SRSF7, SRSF9, SUGP1, SYNCRIP, TOE1, TOP1MT, TRIM24, U2AF1, UBL5, USP39, VIRMA, WBP11, WDR70, WTAP, ZC3H18, ZC3H4, ZCCHC8
Column: media-2.tsv--found_sfs_in_experiment_title

Genes (23): CELF2, CELF6, DHX34, ELAVL1, ELAVL2, LSM1, MBNL3, NOVA1, NOVA2, NXF1, PHF5A, PPIL1, RBBP6, RBFOX1, RBM10, RBMS1, RBMS3, RNF113A, RNF213, RNF40, SDE2, TOE1, WTAP
Column: media-2.tsv--found_sfs_in_study_title

Genes (127): ACIN1, AGGF1, AGO2, AQR, BCLAF1, C1QBP, CCAR1, CCAR2, CDC40, CDC5L, CELF2, CELF6, CIRBP, CLK3, CLK4, CLNS1A, CPSF6, CSTF2, CWC15, DDX10, DDX17, DDX18, DDX19B, DDX24, DDX39B, DDX3X, DDX41, DDX42, DDX5, DDX6, DHX34, DICER1, DNMT1, EIF2S2, ELAVL1, ESRP2, ESS2, FAM32A, FMR1, FUBP3, GRSF1, HNRNPA0, HNRNPA1, HNRNPAB, HNRNPD, HNRNPH1, HNRNPK, HNRNPLL, HNRNPM, HNRNPU, IGF2BP3, ILF3, KHDRBS1, KHDRBS3, KHSRP, MAGOH, MBNL1, MBNL2, MECP2, MSI1, MSI2, MTREX, NCBP2, NELFE, NONO, NOSIP, NOVA2, PCBP2, PPIG, PPIL3, PPIL4, PPP1R8, PRPF38A, PRPF40B, PRPF8, PTBP1, PUF60, QKI, RAVER1, RBFOX1, RBFOX2, RBM17, RBM19, RBM23, RBM26, RBM28, RBM3, RBM34, RBM47, RBPMS, RNF113A, RNF213, SAP30BP, SCAF8, SETD1A, SF3A1, SF3A2, SF3A3, SF3B1, SF3B2, SF3B3, SF3B4, SMN1, SNRNP200, SNRNP70, SNRPA, SNW1, SRSF1, SRSF3, SRSF4, SRSF5, SSB, SUGP1, TFIP11, THOC1, TIA1, TIAL1, TRA2B, TRIM24, U2AF1, UPF1, WBP11, WTAP, XRN2, YBX1, ZC3H18, ZCCHC8
Column: media-3.tsv--ENSEMBL; media-3.tsv--GENE

Paper: PMC11230296
